Paper: PMC9801212
Source: Rummagene, which extracts columns of genes from supplementary tables. Genes are given as human symbols even where the study used another organism, and not in the table's order.

Column: main.nxml--Gene
Caption: PCR system (ABI 7500, Applied Biosystems, Carlsbad, CA). The primers used were shown in **Table 3**  Primer sequences for real-time PCRβ-actinCLDNOCLNZO-1JAM2MUC2Nrf-2SOD1CATGPx-1NOX2
Genes (8): CAT, CYBB, JAM2, MUC2, NFE2L2, OCLN, SOD1, TJP1
